Paper: PMC8485046
Gene lists read by software from the paper's tables and supplementary files (Rummagene). Names were converted to human gene symbols, whatever the organism studied; row order is not kept.

Column: Table_1.docx-0-Gene_name
Caption: DEPs (60 upregulated and 24 downregulated) were identified between patients with ISS and controls (**Supplementary Table 1**)  Click here for additional data file
Genes (76): COL6A3, VCL, PI16, CTSD, BGN, PROCR, PLTP, CD5L, ITGA2B, C1QB, FN1, MBL2, APOA1, MCAM, SAA1, KRT1, KRT10, TNXB, THBS4, SERPINA5, AOC3, PROZ, ORM2, SELL, ACTN1, TAGLN2, YWHAZ, CRP, MMP9, AHSG, PZP, JCHAIN, ENO1, C4BPB, ORM1, APOA4, GC, SERPINA4, ALB, HRG, HLA-A, F12, CRISP3, HPR, APOC3, C1S, SERPINF2, CILP2, LPA, CPB2, A2M, CRTAC1, CKM, PCYOX1, SOD3, HP, CFHR1, THBS1, CD93, KRT2, C1QA, C4BPA, SERPINA3, CETP, IGFBP2, APMAP, GSN, DCD, LCN2, GPX3, FCN2, MEGF8, CDH13, NRP1, C1QC, CFH

Column: Table_3.docx-0-Only_Hub_Genes
Caption: Click here for additional data file
Genes (13): KRT10, KRT1, FN1, VCL, GSN, C1S, YWHAZ, FCN2, CRP, C1QC, KRT2, CFH, MBL2

Column: Table_3.docx-0-Only_Top_DEPs
Caption: Click here for additional data file
Genes (7): BGN, CD5L, SOD3, SAA1, IGFBP2, JCHAIN, F12
